Paper: PMC5677976
Gene lists read by software from the paper's tables and supplementary files (Rummagene). Names were converted to human gene symbols, whatever the organism studied; row order is not kept.

Column: 41525_2017_31_MOESM3_ESM.xlsx-Sheet1-gene_symbol
Caption: loss-of-function variants or compound heterozygous variants in the autism spectrum disorder (ASD) candidate genes MSR**1**  Supplementary Table 1
Genes (5): CLTCL1, MSR1, MYO1A, SDC2, SMAD6
